Paper: PMC10874375
Source: Rummagene, which extracts columns of genes from supplementary tables. Genes are given as human symbols even where the study used another organism, and not in the table's order.

Column: 41598_2024_54203_MOESM1_ESM.pdf-0-S10
Genes (11): RPS16, RPS20, RPS25, RPS26, RPS28, RPS19, RPS29, RPS23, RPS27, HTR1E, RPS24
